Paper: PMC5823716
Gene lists read by software from the paper's tables and supplementary files (Rummagene). Names were converted to human gene symbols, whatever the organism studied; row order is not kept.

Column: onc2017356x6.xlsx-350POS_noreps_txt-Supplementary_Table_4_ESC_SNAI1_FLK1hi_UP_Human_orthologs_of_top_350
Caption: Click here for additional data file
Genes (349): ECE1, CHSY3, LAPTM5, FN1, RUFY2, FOXC1, GAD2, ANXA5, TSPAN18, SCN3B, MYCT1, ARHGEF15, SOCS3, KCNE3, TF, BMP6, ADGRA2, KLHL6, ADGRF5, TAL1, GIMAP8, HMCN1, ADAMDEC1, GCOM1, PTPRM, SLC4A4, MEF2C, GP1BB, CPE, MEX3B, MMP2, CD40, SGPP1, HHEX, SIX2, PLXNC1, MBNL2, GATA6, UBASH3B, FRZB, ABLIM1, SYS1, ERG, GATA3, FNDC3B, SHANK3, IGFBP4, APOBEC2, ANTXR2, PROS1, ITGA4, CXCL1, PEG3, LHX1, SLC22A3, DDC, ZEB1, TSHZ1, AMIGO2, HAND2, SUSD4, TTC28, EHD2, FLT1, ENDOD1, KIRREL1, EGFL7, FZD4, SCARA3, NID1, ANGPT1, TMEM204, GIMAP4, ID4, PPP1R13B, TGFBR2, GATA2, ASB4, DKK1, SMARCA5, LMO2, FLT4, IGF2, SH3KBP1, FLRT2, STAT3, SERPINE1, RIN3, TGFB2, ITPKB, FMO1, SHISA6, SHE, PMP22, LYN, PRRX2, GEM, EMP1, PCDHGC4, ENG, DUSP18, CADM3, THSD1, ADNP2, LCP1, EDIL3, TSPAN8, ETV2, AJAP1, SOX17, CD38, ZNF711, GAS7, ICAM2, THSD7A, NRP1, GADD45G, TGFB1I1, RCSD1, CADPS, GRK5, HAPLN1, INVS, IRX3, LATS2, TNFAIP2, COL26A1, CTSO, WNK4, BMP2, ITGA1, ZFPM2, JUN, EMILIN1, FAT4, GLIPR2, EBF2, BTG1, FAM114A1, CDK17, FGD5, IFNAR2, LIMCH1, VIM, KCNE5, SOST, KDR, DUSP4, THSD4, IMPACT, KITLG, SEMA3F, GAB2, ADAM12, GRB10, HAS2, HS3ST3A1, KLHL29, SERPINH1, BGN, ITPR2, AKAP5, EXOC3L1, LGR5, CD34, ESAM, MAP4K4, COPA, PIK3R1, LPAR6, LYL1, COL4A2, TAX1BP3, PCNX1, STING1, ONECUT2, CMTM3, ZFPM1, CA3, GNG11, RAPGEF3, NRGN, SOX7, NRP2, SOX18, EYA1, NRIP1, CDH11, TBX20, CLVS1, TGFBI, RAMP2, CTSH, ANXA3, PCDH7, DLC1, ISL1, CDC42EP1, TMTC2, SLIT3, HDAC7, ATXN1, RBFOX2, FSTL1, ATF3, ZNF354B, PCDH17, S1PR1, RSPO3, PCDH12, RASGRP3, NFIA, CLEC1B, CCDC80, SLC12A5, FLRT3, ART5, PTPRE, LRRC8E, TWIST1, CHST2, COL4A1, HPGD, KANK4, YPEL2, SMAD6, DCHS1, MEIS1, ADGRL4, PKDCC, RASAL2, BRAF, BAMBI, TACC1, TANC2, AMOT, DYSF, GAS6, PHLDB2, GFRA2, NAALAD2, PDE4DIP, RBMS1, LAMA4, TET2, LIX1L, MAST4, IL6ST, MMD, ATP7A, ECSCR, TSPAN9, CALD1, MAPRE2, FILIP1L, STARD8, CNTN3, CDH5, SCARF2, NPL, EDNRA, SMARCA2, MECOM, APLNR, PHLDA1, ZEB2, HEPH, GHR, NFATC1, RGS2, CYP26A1, ITPRIPL2, HS3ST3B1, NAV1, PKNOX2, COL3A1, ASXL3, HHAT, KALRN, SPARCL1, TGFBR3, RHOJ, ETS1, PRKCH, KCNK6, FEV, SEMA6D, PAM, TEK, COL5A2, AGO4, GAP43, SPECC1, VAV3, GFOD1, SLC32A1, FBN1, MEGF10, TFAP2E, MSRB3, TWIST2, TFPI, RHBDF1, LXN, CEBPD, EXOC6, SAMD4A, RFLNA, MDFIC, ID3, DUSP2, FLI1, RAB27B, ADRA2A, RBFOX1, NR2F2, ZFP28, SPATA6, SERPINF1, NIPA1, ARHGAP28, ID1, ARHGAP31, ATP2C1, CALCRL, LIFR, BICD2, IGF1, ELK3, ST8SIA1, HMGA2, FAM89A, EREG, NR2F1, ZCCHC24, RASIP1, GCHFR, CCDC82, SYNPO, CSGALNACT1, CBFA2T3, S100A16, FBN2, ARAP3, EBF1, CD248, CREB3L2, NFIX, RCBTB2
